Source: Rummagene, which extracts columns of genes from supplementary tables. Genes are given as human symbols even where the study used another organism, and not in the table's order.

Genes (15): DLX1 DLX2 EMX2 EN2 HOXA10 HOXB3 HOXB4 HOXB7 IRX4 LHX2 MEIS1 NKX2-2 NKX2-5 NKX3-1 PROX1
Column: 418_2025_2362_MOESM1_ESM.docx-2-Symbol

Paper: PMC11893657
